Source: Rummagene, which extracts columns of genes from supplementary tables. Genes are given as human symbols even where the study used another organism, and not in the table's order.

Genes (8): BCL2L1, CHD1L, DPPA3, FLCN, LGR5, NPHP4, RELL1, TK1
Column: main.nxml--Gene
Caption: efficiency in the range of 90%–115% were selected as a final panel of primers (**Table 1**)  Primers and Probes Used in qPCRNPHP4CHD1LRELL1DPPA3LGR5FLCNTK1BCL2L1

Paper: PMC5106530
